Gene lists read by software from the paper's tables and supplementary files (Rummagene). Names were converted to human gene symbols, whatever the organism studied; row order is not kept.

Genes (820): ABAT, ABCD2, ABL1, ACP3, ACSBG1, ACSL1, ACSL3, ACSL4, ACTN4, ACTR1A, ACYP2, ADAM12, ADAM19, ADCY9, ADD3, ADGRB3, ADGRG1, ADGRL3, AFAP1, AFF4, AGTPBP1, AKAP13, AKAP8L, AKR7A3, AKT2, ALCAM, ALDH3B1, ALOX5, AMOTL2, AMPD3, ANKRD11, ANKRD46, ANKS1B, ANXA1, ANXA2, ANXA3, ANXA4, ANXA5, ANXA7, AP3D1, APBA3, ARAP2, ARAP3, ARHGAP29, ARHGAP33, ARHGEF18, ARHGEF9, ARPC1B, ARRB1, ARSJ, ASCL1, ASL, ATAD5, ATAT1, ATP1A3, ATP5MG, ATP5PB, ATRNL1, B3GALT1, BASP1, BATF, BCAN, BCAS1, BCL7A, BCOR, BDKRB2, BEST1, BEX1, BICD2, BLM, BLVRB, BMAL1, BMS1, BNC2, BOP1, BPTF, BRD4, BRPF1, BTBD2, C1QL1, C1orf54, C5AR1, CA10, CA4, CACTIN, CALM1, CALM2, CAMK2B, CAMK2G, CAMSAP2, CARMIL1, CASK, CASP1, CASP2, CASP4, CASP5, CASP8, CASQ1, CAST, CAVIN1, CBX1, CC2D1A, CCDC121, CCK, CCR5, CD14, CD151, CD2AP, CD4, CDC25A, CDC42, CDC7, CDCP1, CDH2, CDH4, CDH6, CDK5R1, CDK6, CDKN1B, CDV3, CEBPB, CELF3, CHD4, CHD7, CHERP, CHI3L1, CHN1, CHST3, CILK1, CIZ1, CKAP4, CKB, CLASP2, CLCA4, CLCF1, CLEC2B, CLGN, CLIC1, CLIP2, CNN2, CNTN1, COL1A1, COL1A2, COL4A2, COL5A1, COL8A2, COLGALT1, COPZ2, COX5B, CPNE6, CPQ, CRB1, CRBN, CREB5, CRMP1, CRYL1, CRYM, CRYZL1, CSNK1E, CSPG5, CSTA, CTSA, CTSB, CTSC, CTSZ, CUTC, CXXC4, CYBRD1, CYRIB, CYTH1, CYTH4, CYTIP, DAB2, DAG1, DBN1, DCAF7, DCBLD2, DCP1A, DCX, DDX42, DENND2A, DGKI, DHRS9, DIAPH1, DLC1, DLL3, DMWD, DNAJC13, DNM3, DNMT1, DOCK6, DOK3, DOT1L, DPF1, DPP3, DPP6, DPYSL4, DRAM1, DROSHA, DSC2, DSE, DUSP26, DYNC1I1, E2F3, EDIL3, EEF2, EFEMP2, EGFR, EHD2, ELAVL1, ELF4, ELOVL2, EMP3, ENG, ENPP2, ENPP4, EP400, EPB41, EPB41L3, EPHB1, EPHB4, ERBB3, ERCC2, ETNPPL, EVI2A, EXT1, EXTL3, EYA2, FAM110B, FBXO17, FBXO21, FBXO3, FCGR2A, FCGR2B, FER, FERMT1, FES, FEZF2, FGF9, FGFR3, FHIT, FHL2, FHOD1, FHOD3, FLNA, FLRT1, FMNL1, FNDC3B, FOLR2, FPR3, FURIN, FUT9, FXYD1, FXYD5, FXYD6, FZD3, FZD7, FZR1, GABARAPL2, GABRA3, GABRB2, GADD45G, GALNT4, GANAB, GARRE1, GAS1, GATAD2A, GCN1, GCNT1, GJA1, GLG1, GLI2, GNA11, GNA15, GNAI1, GNAS, GNG4, GNG7, GNL1, GNL2, GOLGA2, GOLGA3, GPM6A, GPR161, GPR17, GPR22, GRIA2, GRID2, GRIK1, GRIK5, GRM1, GRM3, GRN, GSK3B, GSTA4, GSTK1, GTF2F1, GUK1, HCFC1, HDAC2, HELZ, HEXA, HEXB, HFE, HK3, HMG20B, HMGB3, HNRNPA3, HNRNPAB, HNRNPH3, HNRNPM, HNRNPUL2, HOXD3, HPCA, HPCAL4, HPRT1, HS3ST3B1, HSP90B1, HSPBP1, ICAM3, IFI30, IGFBP6, IL15RA, IL1R1, IL1RAPL1, IL4R, ILF3, ILK, IMPA1, INAVA, IQGAP1, IRF3, IRS2, ITGA4, ITGA5, ITGA7, ITGAM, ITGB2, ITGB8, JADE3, JAG1, JPT1, JUND, KAT6A, KAT7, KCNF1, KCNJ3, KCNK1, KDM1A, KDM2A, KDM4B, KEAP1, KHSRP, KIF21B, KIRREL1, KLHDC8A, KLHL25, KLHL4, KLRC3, KLRC4, KLRK1, KPNB1, KYNU, LAIR1, LAMA5, LAMB1, LAMB2, LAMC1, LAPTM5, LARP1, LCP1, LCP2, LFNG, LGALS1, LGALS3, LHFPL2, LHFPL6, LILRB2, LILRB3, LMAN1, LMNB2, LMO2, LOX, LPAR4, LRFN3, LRP10, LRP5, LRP6, LRRFIP1, LRRTM4, LTBP1, LTBP2, LY75, LY96, LYRM1, MAB21L1, MAFB, MAGEH1, MAML1, MAN1A1, MAN2A1, MAN2B1, MAP2, MAPK13, MAPT, MARCKS, MARCKSL1, MAST1, MAT2B, MATR3, MAU2, MBP, MBTPS1, MC1R, MCC, MCM10, MCUB, MDH1, MED12, MEGF8, MEIS1, MEOX2, MFSD1, MFSD12, MGAT1, MGST2, MGST3, MIER2, MLC1, MLEC, MLLT11, MLXIP, MMD, MMP15, MMP16, MORC2, MORF4L2, MPPED2, MRC2, MRPL49, MS4A4A, MSL2, MSR1, MSRB2, MTSS1, MVB12B, MVP, MYB, MYBPC1, MYH9, MYO10, MYO1E, MYO1F, MYO5C, MYO9B, MYOF, MYT1, NANOS1, NCALD, NCAM1, NCF2, NCF4, NCLN, NCOR2, NDP, NDRG2, NDUFS3, NES, NFATC3, NIPBL, NKAIN1, NKX2-2, NLGN3, NOD2, NOL4, NOS2, NOTCH3, NPAS3, NPC2, NPEPL1, NR0B1, NR2E1, NR2F6, NRP1, NRXN1, NRXN2, NSL1, NTSR2, NUCLEOLIN, NUP188, OLIG2, ORC4, OSBPL3, P2RX7, P3H3, P4HA2, P4HB, PABPC1, PAFAH1B3, PAK3, PAK5, PARP8, PCDH11X, PCDH11Y, PCSK5, PCSK7, PDE10A, PDE6D, PDGFA, PDPN, PELI1, PEPD, PEX11B, PEX19, PFN2, PGBD5, PHC2, PHF11, PHLPP1, PIEZO1, PIGP, PIPOX, PLA2G15, PLA2G5, PLAAT1, PLAU, PLAUR, PLCB4, PLCG1, PLCL1, PLEKHA4, PLIN3, PLK3, PLOD3, PLS3, PLXNA1, PMP22, PODXL2, POFUT1, POLD4, POLR1G, POLRMT, POMT2, POPDC3, PPA1, PPFIA2, PPM1D, PPM1E, PPM1G, PPP1R1A, PPP2R5A, PRKD2, PRKDC, PROCR, PRPF31, PRPSAP2, PRRC2C, PTBP1, PTGER4, PTPN14, PTPN22, PTPN6, PTPRA, PTPRC, PUM3, PURG, PXN, PYGL, QTRT1, QTRT2, R3HDM4, RAB11FIP1, RAB27A, RAB32, RAB33A, RABGAP1L, RAC2, RAD21, RAD54L2, RALGPS1, RALGPS2, RAP2A, RASGRP1, RBBP6, RBCK1, RBKS, RBM10, RBM15B, RBM42, RBMS1, RBPJ, REEP1, RELB, REPS2, RFX2, RFXANK, RGS12, RGS6, RHOG, RIN1, RND1, RNFT2, ROGDI, RRAS, RREB1, RRP1B, RUFY3, RUNX2, S100A11, S100A13, S100A4, SAFB, SAR1A, SARS2, SAT1, SATB1, SCAMP4, SCG3, SCHIP1, SCN3A, SCPEP1, SEC24D, SEC61A1, SEC61A2, SELENOP, SELENOW, SEMA6A, SEMA6D, SEPTIN11, SERPINA1, SERPINE1, SERPINH1, SERPINI1, SEZ6L, SFT2D2, SGK3, SH2B3, SH3GL2, SH3GL3, SHC1, SHOX2, SHTN1, SIGLEC7, SIGLEC9, SIPA1L1, SIRT5, SLAMF8, SLC10A3, SLC11A1, SLC12A4, SLC16A3, SLC16A7, SLC1A1, SLC2A10, SLC30A10, SLC31A2, SLC4A4, SLC52A2, SLC6A11, SLC6A9, SLCO1A2, SLCO5A1, SMARCA4, SMO, SNCG, SNTA1, SNTB2, SNX11, SOCS2, SORCS3, SOX10, SOX11, SOX2, SOX4, SOX9, SP1, SP100, SPAST, SPPL2B, SPRY2, SPTBN2, SQOR, SRF, SRGAP3, SRPX2, SRRM2, SSH3, SSRP1, ST14, STAB1, STAT6, STK10, STK11, STMN1, STMN4, STXBP2, SWAP70, SYNGR2, SYPL1, TAF5, TARS1, TBX2, TCEAL1, TCEAL2, TCF3, TCIRG1, TEAD3, TEC, TENT5A, TES, TGFB3, TGFBI, TGFBR2, TGIF2, TGOLN2, THBD, THBS1, THEMIS2, THOC2, THTPA, TIMP1, TLE2, TLR2, TLR4, TMBIM1, TMCC1, TMED1, TMEFF1, TMEM144, TMEM147, TMEM161A, TMEM259, TMEM35A, TMEM43, TNFAIP3, TNFAIP8, TNFRSF11A, TNFRSF1A, TNFRSF1B, TOP1, TOP2B, TOPBP1, TOX3, TPM3, TPM4, TPR, TRADD, TRAM2, TRIB2, TRIM22, TRIM38, TRIO, TRIP6, TRPM2, TRRAP, TSNAX, TSPAN3, TSPAN9, TTC1, TTC28, TTC3, TTPA, TTYH1, TYK2, UAP1, UBN1, UCP2, UGT8, UNC45A, UPF1, UROS, USP33, VAMP5, VAV3, VAX2, VDR, VEZF1, VIP, VPS16, VSX1, WASF1, WIPF1, WIZ, WSCD1, WWTR1, XPO6, YAP1, YPEL1, YPEL5, ZBTB43, ZC4H2, ZDHHC18, ZEB2, ZFHX4, ZFP69B, ZNF112, ZNF134, ZNF146, ZNF184, ZNF20, ZNF211, ZNF217, ZNF227, ZNF235, ZNF248, ZNF264, ZNF286A, ZNF304, ZNF419, ZNF446, ZNF45, ZNF510, ZNF606, ZNF629, ZNF671, ZNF711, ZNF8, ZNF804A, ZSCAN31, ZYX
Column: pone.0020041.s006.xls-1_classifier_gene_mouse-Gene_Symbol
Caption: Mesenchymal [10], 723 orthologs could be mapped to the mouse arrays (see Methods and **Table S1**)  (XLS)  Click here for additional data file

Genes (136): ACSL4, ADGRL3, ALDH1A3, AP1S2, APEX1, AREG, ASB1, ASNS, ATP10D, ATP6V0C, ATP6V1C1, B4GALT7, BCL2, CDON, CDT1, CENPU, CHAC1, CHEK2, CHL1, CHRDL1, CINP, COX6A1, CRABP2, CS, CSDC2, CYB5B, DACT1, DCK, DEK, DGKE, DHCR24, DKC1, DNAJA2, DNAJC6, DSN1, EGR3, EIF1AY, EIF2S2, EIF4EBP1, EMP2, EPS15, EYA1, F13B, FNBP1L, FOSL1, GABRA2, GALC, GOLPH3, GRK3, GSTO1, H2AZ1, HMGB2, HMGCR, HMMR, HNRNPDL, HS3ST3B1, HSPA1A, HSPA1B, HSPB6, HTR3A, IDH3A, ILF3, INSIG1, KCNV1, KHSRP, KIF13A, KIF18A, KLF4, LAPTM4B, LIMD2, MAGEF1, MAT2A, MED1, MEGF6, MET, METTL1, MID1, MID2, MINPP1, MMP13, MTMR7, MXRA7, MYO1B, NEK2, NGDN, NIP7, NOC3L, NUCLEOLIN, NUDCD3, PAICS, PAIP1, PCM1, PIM1, PPAT, PSMA2, PSMA5, RCN2, RGS10, RGS17, RIOK2, RPP25, RPUSD2, SAP130, SF1, SLC25A13, SLC25A24, SLC25A44, SLC30A4, SLC38A1, SLC7A1, SNCAIP, SOCS2, SSB, STIL, STK32B, STRN3, STX11, SUV39H2, SYTL2, TECTA, THRAP3, TM4SF1, TMED10, TNC, TNFAIP6, TNIK, TPM2, TRIP11, TUBA1B, USP36, VAMP3, WDR76, WEE1, XAF1, YIPF4, YWHAQ
Column: pone.0020041.s006.xls-5_DGE_Pten_vs_Ptenp53_human-up_in_Pten_p53_genelist_human
Caption: Mesenchymal [10], 723 orthologs could be mapped to the mouse arrays (see Methods and **Table S1**)  (XLS)  Click here for additional data file

Genes (162): ACP5, ADAMDEC1, AIF1, APOBEC1, ARG1, ASIC1, ASTN2, ATP1A2, BST2, C1QL1, CASP4, CAV2, CCN5, CCNG1, CCR5, CD38, CD5L, CD69, CD74, CD84, CDH10, CDKN1A, CHI3L1, CHRNA4, CLCA2, CLCN6, CLK3, CORO1A, CP, CPQ, CST3, CTSE, CYBB, DAB2, DCX, DDO, DGKA, DHRS1, DNM3, E4F1, EDA2R, EEIG1, EGLN1, EN1, ERGIC3, FAS, FGF2, FIP1L1, FRG1, GALNT10, GDF3, GPR35, GPR65, GPRC5B, GRIA4, H2AJ, HCK, HOXA1, HOXA2, HOXA3, HOXA4, HOXA5, HPSE, ICAM1, IFIT1, IFIT3, IGF1, IGSF6, IKZF2, IL10RA, IL15, IL1RN, IL7R, ITIH3, KCNIP1, KYNU, LAIR1, LCN2, LCP1, LEMD3, LGALS3BP, LGALS9, LMX1B, LUC7L, LY6E, LY9, MACF1, MAFB, MAP3K7, MMP12, MMRN2, MRPL48, MSR1, MUS81, NCF2, NCKAP1L, NCOR1, NFASC, NFIX, NMNAT2, NSUN7, NUDT6, P4HA1, PCDH9, PCDHB3, PCDHB8, PCSK6, PDGFRL, PIGH, PIK3IP1, PLA2G7, PMAIP1, PPP1R12A, PPP6R3, PSAP, PSMB8, PSMB9, PSRC1, RAI14, RARRES2, RBM5, RGS1, RSAD2, S100A4, SEMA4G, SERPING1, SFPQ, SHMT1, SIGLEC1, SIRT4, SKAP2, SLAMF7, SLC11A2, SLCO5A1, SMARCE1, SOX4, SP100, SPARC, STAT1, STEAP4, SYCP1, TAPBP, TBC1D2B, TCF4, TCN2, TENT5A, TES, TGFBI, TIMP2, TMEM51, TMEM87A, TMOD2, TNFRSF10B, TRAFD1, TTF1, TTYH1, TUBB3, VCAN, XAF1, ZEB2, ZMAT3, ZMYM3
Column: pone.0020041.s006.xls-5_DGE_Pten_vs_Ptenp53_human-up_in_Pten_genelist_human
Caption: Mesenchymal [10], 723 orthologs could be mapped to the mouse arrays (see Methods and **Table S1**)  (XLS)  Click here for additional data file

Genes (100): APEX1, AREG, BCL2, CASP4, CCN5, CCNG1, CCR5, CD38, CD69, CD74, CDKN1A, CDT1, CHAC1, CHEK2, CHI3L1, CORO1A, CST3, DCX, DGKA, DGKE, EIF1AY, EIF4EBP1, EPS15, FAS, FGF2, FOSL1, GALC, GRK3, H2AZ1, HCK, HMGB2, HMGCR, HOXA5, HPSE, HSPA1A, HSPA1B, ICAM1, IFIT1, IFIT3, IGF1, IL10RA, IL15, IL1RN, IL7R, INSIG1, ITIH3, KLF4, LCN2, LGALS3BP, LGALS9, LY6E, MAFB, MAP3K7, MED1, MET, MMP13, MSR1, MUS81, NCOR1, NFASC, NUCLEOLIN, P4HA1, PAICS, PIM1, PMAIP1, PPP1R12A, PSAP, PSMA2, PSMA5, PSMB8, PSMB9, RAI14, RBM5, RGS1, RSAD2, S100A4, SERPING1, SF1, SHMT1, SKAP2, SOCS2, SOX4, SP100, SPARC, SSB, STAT1, TCF4, TCN2, TGFBI, THRAP3, TIMP2, TNC, TNFAIP6, TNFRSF10B, TNIK, TPM2, TUBA1B, TUBB3, VCAN, WEE1
Column: pone.0020041.s006.xls-7_Ingenuity_DGE_p53_pathway-Symbol
Caption: Mesenchymal [10], 723 orthologs could be mapped to the mouse arrays (see Methods and **Table S1**)  (XLS)  Click here for additional data file

Paper: PMC3100315
